Paper: PMC12224929 (part 2 of 2)
Source: Rummagene, which extracts columns of genes from supplementary tables. Genes are given as human symbols even where the study used another organism, and not in the table's order.

Column: ADVS-12-2416784-s006.xlsx-circGLIS3_RNA_targets-Table_S4_List_of_differentially_expressed_genes_and_related_signaling_pathways_in_human_fibroblasts_with_abnormal_circGLIS3_expression
Genes (380): TPBG CCND3 OR8B12 BCL2L1 RPUSD1 TMEM167B ZMIZ2 SULF2 CSNK1E SLC6A9 NUDT19 FRMD4A SMAD1 MRPS12 ERRFI1 TRAPPC4 RDX FZD4 TSEN2 SLC43A3 FAM110C SLC1A4 POGK RSL24D1 AP1M1 ABTB2 CMC1 RHEBL1 SIAH2 AFG2A CBS NADSYN1 OSR2 DRAM1 FLNA TRIM6 CEP43 CSTF1 SNAPC1 OSBP2 PAQR5 MSI2 CRYBB1 MYEOV TUBE1 FADS2 PLCE1 GCNT1 ITGA11 ATF4 SH3TC2 STX3 PTGFR CNN3 GSN COPS3 ASNS RASA2 DNAAF10 DRC9 MLXIP PGRMC1 KCNJ15 NTN4 SPON1 MLF1 H1-2 VLDLR PHACTR1 NLN SLC9A9 RXYLT1 KRTAP2-3 CCNL1 OTULINL WDR76 FOXJ3 FAM228B SCD MOCOS MYPN TSHZ2 GOT1 NIBAN1 PTX3 PDE1C TMED9 GEMIN5 UBXN2A ARHGEF1 TPST1 SELENOI COL12A1 TMEM69 PSAT1 DDX39A TMEM192 SPRY4 DPYD HMGB2 RABEPK CTPS1 CSN2 CERS6 ASB7 F3 HMCN1 NDUFA10 TIMM50 CTHRC1 CDK6 C5orf15 PGCKA1 DTL ZDHHC20 DDIT4 NOLC1 MAN1B1 ANXA3 RGS4 TMTC4 CACNA1C STC2 ACKR3 CDC6 BNC1 KCNS3 AFG2B LMBRD1 BBOF1 GMPR2 HEY1 CPT2 NUP155 OLFML2B ICA1L IMP4 RASL11A TNFAIP6 PLEKHA2 ROR1 SEMA3A CDS1 CTNS MIER2 COL14A1 IL20RB TRNT1 DSN1 DKK1 COL5A1 BAALC ZNF562 MYBL1 COMP IARS1 MANF KSR1 NCAM1 SGCD PLEKHH2 TNRC6B NREP FKBP4 C11orf24 ECPAS NECAP1 LRIG1 WDR6 C6orf136 TMEM185B ZBTB47 MAPK3 COL5A2 WFS1 SNAI1 POLG SPOUT1 PDSS1 LMNB1 CSTA ZNF200 ELL2 EPRS1 MBOAT1 RGMB GREM2 NID2 CCDC97 UPP1 MKNK2 LMO4 ZMAT3 CYTH1 SMCR8 LYNX1 EBF1 OTUD1 FBXL5 UTP25 BLOC1S6 CHAC1 TBC1D2 PLXDC2 PLPP3 RRM2B YOD1 FBXO32 NUDCD1 NBL1 SSTR1 SMPDL3A AARS1 MTF2 SLC7A5 PRG4 IGF2BP3 DACT1 MTMR6 ID2 HDHD5 ZNF197 NEFM PTRH2 CRLF1 SNUPN CCDC34 ZNF521 NOX4 SIAH1 MIOS USP3 MCCC2 CCBE1 ARRDC3 EVC2 HMGCS1 NT5DC3 JARID2 RAB10 AQP1 NOL6 GREM1 KRT34 ZNF615 RNF41 ZSWIM6 ABCA6 TP53I11 PRKAA2 TNFRSF10D SEMA3D CALM3 GRIN2A PIK3R3 DPH5 RFTN2 ADM MRPS10 NRG1 FICD ALDH1L2 FLAD1 RPS6KA1 TCF4 DNAL1 SNX5 GAS7 ID1 FAM107B MMP27 MAT2A PATZ1 ARHGAP11B SLC38A1 RNF130 FHOD3 SSBP2 DDHD1 DDX21 HOMEZ HAX1 TPD52L1 PHACTR4 MMP19 EDIL3 NLGN1 MKX BMERB1 FGL2 ITGBL1 FST MRPL10 NDUFAF4 PSTPIP2 MMD PIAS4 GRIA3 LRRC8C MBIP CMTM7 FHL1 IRAK1BP1 RMDN1 ITGA3 FZD7 NUDCD3 FAM20B BCAR1 SHMT2 RGS2 SELPLG CACNA1A COG1 IL12A SOD2 ABHD5 MGME1 GNB4 MOSPD1 SHISAL1 RAPGEF2 ZBTB24 ETFBKMT PROS1 DNAH6 PAPLN ANKRD13A HHAT MEX3B SLC6A8 YARS1 ANKMY1 TM4SF1 OTUD6B BAD EMG1 NEMP1 NFIX EIF4E MN1 RASGEF1B CTH VPS11 SLC44A2 ZNF367 SLC25A22 FAM216A ADAMTS13 RAB31 PRKAG2 TP53INP1 PCK2 PSMG4 FAM133B CHN1 SDF2L1 PPFIBP2 PPP1R10 POLD4 CMPK1 DEFB109B AJUBA LGALS9B MOB3A METTL23 SEMA5A ARID4A OR5B21 HYOU1 IL7 HELLS JAM3 STARD13 IRX3 PHGDH CENPO TGFBRAP1 GRWD1 RBBP4

Column: ADVS-12-2416784-s006.xlsx-non_circGLIS3_RNA_targets-Table_S4_List_of_differentially_expressed_genes_and_related_signaling_pathways_in_human_fibroblasts_with_abnormal_circGLIS3_expression
Genes (295): LRIG3 FECH SLF2 FAM20C CALML6 CEP76 TRAF6 ABHD17B ST3GAL4 HERPUD1 CBX4 TRAF3IP2 NDUFC1 AKIRIN1 SLC22A10 INTS13 LACTB2 SLC39A14 CARMIL1 MAGED1 ATAD2 ESYT3 PALLD NHERF2 PPP6R1 COPS7B NUP88 VANGL1 DHX9 BTBD8 INPP5A ZNF624 ERI1 POLD2 TPRA1 AFAP1L1 HECTD3 FAM53C NYX KLHL23 ZNFX1 INHBA TOPBP1 ACO1 GYS1 TXNDC5 ARMC2 DAB2 PRAMEF8 ETAA1 RNF146 MMP16 SCG5 ZNF852 GPN3 BZW1 STMN2 UBR3 KCNN1 SDC2 RALGPS2 GEMIN7 KNL1 FYCO1 DCBLD2 CEP128 DERL2 BLOC1S2 SUDS3 MLST8 COCH AP5S1 PAG1 ALG14 DNAJC16 THSD4 ENTPD7 STAM MFSD6 SASH1 ANKRD30A PLIN2 CCDC90B KYAT1 KCNK15 ABCB4 AAR2 TNFRSF11B RNF123 CALB2 ACSF3 TLL1 SLC16A4 DERL1 DALRD3 PRLR SERINC2 HNRNPF ABITRAM LRRC1 ORC6 RPA2 STK35 CCDC146 GCLM RUMY2 KRTAP9-7 HMGA1 SRBD1 KRTAP4-2 CDIN1 ZSCAN5A DUSP3 KLHDC9 ZC3H14 LHFPL5 FUBP3 ROCK1 KIF18B BDKRB1 LPGAT1 MAN2C1 PIGX MMS22L PABPN1 PTEN TNFAIP2 BRMS1L HMGB1 FLVCR2 EIF2D RDM1 PRORP C1D CCIN IGFBP5 LNPEP TMEM41B PLXNC1 ST6GALNAC4 ZFPL1 ZCCHC7 POGZ FAM217A PYCARD TCTN1 FASTKD1 FAM111B OTUD7B GMEB2 PPIE BRIX1 ZNF513 TNIK GPX3 PML FBXO48 KLHL15 CLYBL KIF6 CYBC1 SPAG16 NCEH1 ARRDC4 TTLL4 KREMEN1 SLBP TGFB1I1 EPC2 TMEM97 MYO1E PPP2R3C ADAMTS6 TBPL1 STARD5 RRBP1 ITPRIP SLC38A5 ABCC9 STIL JMY PSMC3IP ICAM2 RAB2B MARK2 SENP5 IKZF5 SQSTM1 KIAA0319L RHOD NNMT USP28 HSPE1-MOB4 TMEM154 CLDN12 LRRC7 DENND2B PDE3B SZRD1 TACC3 SAG RUFY1 AHR CDK7 GHR CDC25A SPG21 GRAMD2B VPS13C MED15 GNAI1 BRAP RNF5 INIP EFNA4 NCAPG NHLH1 PHF12 SEC16A CEP97 NEDD4L TIMP3 PSMG2 DUS4L TMEM267 MNT DGKD NABP1 ARL6IP6 ARHGEF39 APEX1 OR10S1 CTAGE6 CH25H LRRTM3 ZKSCAN7 FBXO8 CDK2 MMADHC ENC1 FEN1 NFATC2 MRPL37 PRICKLE3 WDCP F11 ADIPOR2 GTF2A1 ARMCX1 MLPH AMIGO2 CKAP2 GMNN SLC35A5 OGA CLHC1 TMEM54 KIF15 IFT20 PPP2R1B TAF12 ARID5A GEMIN2 CARS2 COL8A1 CTXN2 FERD3L DYNLT3 TMEM132E RASAL1 BPNT1 ZNF143 CABLES1 CCDC18 RNF113A TMEM243 OR8H1 IL1RAP DCAF7 PIAS1 PTGDS HDAC9 C4orf46 ERMAP EEFSEC TMEM217 ARID5B GPR180 E2F1 SLC30A7 LRRC57 TMEM167A NEK7 TOP1MT PIGA

Column: ADVS-12-2416784-s001.xlsx-circGLIS3_control-Table_S5_Mass_spectrometry_analysis_of_protein_interactome_of_circGLIS3_RNA
Genes (125): NUMA1 HTRA1 SUPT4H1 KRT2 DNMT1 KRT14 DPY30 GSTP1 ENO1 SSB HNRNPM ERH FASN PSMA2 NUCB1 PGAM1 ANP32A KRT9 EIF4A2 TENM3 PTPRQ C3 RPS27A CBX3 FLNB ABCG2 HNRNPK MOSPD2 IQGAP2 FABP3 HNRNPC CEP152 SPATA7 CCT5 LPO KRT1 WDR18 HNRNPA2B1 PMPCA PLXDC2 EIF2S1 SYCP2L HNRNPH1 NPM1 RPL10L MRPL12 LSM4 CCT2 NME1 VIM AGPAT1 XDH CKB EEF2 STAB1 MAP4K5 KRT5 ULK2 EPRS1 SAXO5 EIF5AL1 AK2 CLCF1 GNA14 DDX39B TBCD ZBTB49 RPS3A IDH1 HHIPL2 PRRT3 PAX7 GANAB LARP1 PKM H3C15 TUBB NASP AKAP1 PSMB4 LDHA SLIT1 ARR3 XRCC5 MTREX CHD4 RPLP0 BTN1A1 FAAH2 PLIN2 HSPA1A HSD17B10 PRPS2 HSPE1 LPL RPL12 HNRNPA1L2 H4C1 H2AZ1 KRT10 KRT6C ALB ATP5F1B SHROOM3 PRKDC HRNR ACTB PTBP1 FANCA RPS24 CCT6A ABCA6 KDM7A ABHD10 MFGE8 SLC25A5 EPS8L1 MYO16 TUBA1C SERPINC1 DSCAML1 HSPD1 H2BK1 IGLL1 B4GALT1

Column: ADVS-12-2416784-s001.xlsx-circGLIS3-MS2_test-Table_S5_Mass_spectrometry_analysis_of_protein_interactome_of_circGLIS3_RNA
Genes (102): DSG1 RPS3 MAP2K5 VIM SERPINC1 RPL10L TUBA1C CKM KRT1 KRT6A FAM20B AK2 HBA1 ENO1 LPL S100A7 SLC25A5 RPL27A SMG5 PGAM1 RPL17 PRRT3 ARR3 SAXO5 DSP KRT17 H2BC18 PRPS2 INTS10 NUCB1 KRT5 USP22 RPS13 RPL28 RPL18 ZBTB49 DSC1 H2AC11 KRT6B GAPDH PCDHGC3 BTN1A1 NPM1 RPS14 ALB EEF2 TUBB PAX7 LSM4 KRT2 PRSS1 CALML5 EPS8L1 SERPINB12 RPS27A CCT6A FASN SPATA7 AHCY LDHA SERPINB3 TINAGL1 KRT9 HNRNPK MYO16 HRNR AZGP1 SSB JUP KRT10 RAB1B FABP3 KRT14 SUPT4H1 S100A9 PTPRQ PTBP1 ACTB LTF HNRNPA2B1 HNRNPA1L2 PCOLCE B4GALT1 H3C15 MFGE8 H4C1 RPS15A CP NPR3 HSPA8 RPL13 SERPINF1 KRT71 ARHGAP31 CALML3 PKM HSPD1 KPRP RACK1 PRSS3 KRT16 SHROOM3

Column: ADVS-12-2416784-s005.xlsx-circGLIS3_control-Table_S7_Mass_spectrometry_analysis_of_protein_interactome_of_circGLIS3_protein
Genes (704): YARS1 FABP5 PAK2 HNRNPUL1 HDGF UBA52 LRPPRC MARCKSL1 ALDOB RPL27A DYNC1H1 PRMT5 PSME3 ACIN1 GAPDH BLVRA RPS8 MSH6 RHOT2 MRPS17 PLEC CTBP1 WDR48 CAD MATR3 MMP21 RPS3 MYH10 UFC1 CCT7 SEPTIN9 IPO5 UCHL1 PSMA5 ACTN4 NDUFS1 DNMT1 DCTPP1 SF3B5 CCT6A FKBP1A COPB1 TTC1 L3HYPDH MIF KPNA4 DARS2 NOSIP RPL7 SDHB PSMD7 LRCH3 PSMC2 MCM3 ESYT1 ASCC3 PPIL1 ATP5PO ITGAD FUBP3 UBA1 CALR AHNAK TPP2 POLA2 ACOT7 SEC16A DIS3 ANKHD1 SMARCA4 HARS1 ABI1 U2AF1 LMNB1 SNRPD2 RPL13A QPRT TRIP13 PAICS CAND1 SRPK1 EIF1 FBL VDAC2 MPRIP EEF2 GPS1 NDRG1 GFPT1 CNN3 DDX5 COPB2 SQSTM1 SPTBN2 COPA GNB2 RANBP1 COMTD1 ANKFY1 RPL3 CBX5 PLS3 KPNB1 PMPCA VARS1 GAPVD1 NDUFV1 CLTC ACTR2 PRKAG1 SRSF1 ARPC4 OCIAD2 ELOB LIMA1 THOC3 TIGAR TAB1 TLN1 HSPBP1 CPOX PA2G4 CAPN2 CPNE3 MYBBP1A APEX1 TM9SF2 CTTN USP9X COPG1 HNRNPH2 EIF3G HNRNPL PDCD6IP EIF3I MYO5A EEF1A1 PEX5 PEBP1 COPS4 ILF3 PALS2 GOLPH3 HNRNPM RPL18 MCM6 MYO18A NIT2 C1QBP ARF1 NUBP1 EEF1A2 MYL12B IMPDH2 TCP1 FASN NASP CCN1 SNRNP200 TPM4 WTAP PPIAL4A IDH3G TIMM13 AK2 B2M PTBP1 JPT2 RPL22 CCT8 CCT2 FTH1 DCTD SOD1 EIF4G3 MRPS7 SFPQ S100A11 SAMM50 RPL10A MAPRE1 HNRNPDL PPP1R9B PCBP1 DYNLT3 GSTP1 RPS21 ATP6V1A TRMT10C TRIR GARS1 CHD4 LDHA VAT1 CORO1A SVIL TIPRL TUBB4A RPS17 HPRT1 STRAP YWHAQ PPP3R1 HSPA9 GPI ALDH7A1 UBE2D1 THOC2 MCM2 ALDH18A1 GDI2 NELFA BPNT1 OTUB1 SRSF9 HADHB MYO1D PFDN5 CCT3 MCM5 UQCRH DACH2 ERP44 SSB RBM26 PRDX1 GEMIN4 UHRF1 ECHS1 ECPAS AKR1B1 MRPL53 PFN1 DDX21 RTCA RPL17 KPNA6 GTF2B MYO5B RPL23 GOT1 FUBP1 KIF7 PPP6C SMARCB1 PPM1B PPP1CC CORO1C TIMCC PPP1CB HDAC2 EMG1 RPL12 PM20D2 AHCY PRMT1 MAP4 PRDX2 SNRPF CKAP5 TALDO1 SPAG5 ANXA7 EIF4G1 PSMA1 MYO6 EIF2S3 VDAC1 DCTN3 HNRNPD CLIC1 ALDOA PGP HSP90AB1 RPL7A TES HK1 COMT RPS23 FLNB MDH2 DOCK7 SNRPD3 GSR PSMC6 ATOX1 PCBP2 TMED4 HSP90B1 YWHAH MTPN TARS1 CHORDC1 ATP5PD EXOSC1 CSNK2B HSD17B12 GSK3B RUVBL2 KCTD17 IMPDH1 ARPC1A EIF3D DHX15 BSG GANAB SF3B3 TCEA2 DNM1L MYO1B ZRANB2 GRWD1 MARS1 COMMD9 ACSL4 UQCRC1 EIF2B3 HSP90AA1 MRPL54 MTCH2 SAE1 RNF114 GLUL GLUD1 VPS35 PFKP ACAA2 PABPC1 ANXA6 SDHA KCTD5 HDDC2 ELOC PAWR CTBP2 UBE2M PKM NUP93 TXLNA RPS14 TPRN MRPS9 BUB3 G6PD POLR2C PRC1 AKAP12 SF3A2 METAP2 NOP58 SF3B1 NTPCR ARPC2 RBBP7 CADM1 PCBP3 CYC1 NPEPPS PLBD2 IDH2 ATXN7L3B PRKCSH NCDN EDC4 DSTN EIF3M SMS SNX9 CENPV PDLIM1 SUCLA2 RAI14 GATD1 TRIM25 SRM WDR77 PSAT1 RNASEH2C PPP2R1A RPS13 MPI NSUN2 MCMBP RRM1 CAPZA2 GPC4 RARS1 ATP5F1A CCDC57 RAC1 TPT1 CYBB HNRNPU ISYNA1 DHFR UBXN7 ARF5 NONO YES1 MYL9 CFL1 MACROH2A1 MGMT TP53 HSPA4L CAP1 DDX17 FSCN1 GAR1 GTF3C4 PAK1 PRPS1 PARP1 RPS6 IQGAP1 AP2A1 PHAX POP4 SND1 ACTN1 PGAM1 GALM EIF6 CCT4 EPRS1 LIMCH1 MSH2 ANKRD40 ACO2 TTC4 IVNS1ABP RPL32 MACROD1 DSP KARS1 DNAAF5 CSNK2A1 ADSS2 PSIP1 VCP RPL4 ABI2 DDX46 SMCHD1 MTHFD1 PIH1D1 TNPO1 RTRAF RHOC EEF1G ABCE1 RPLP1 GSPT1 LLGL1 EIF3F CLNS1A TRIM21 GNB1 NIPSNAP1 PSMD10 SPIN1 DCK EIF3CL PAFAH1B2 TAPT1 ENY2 BRAT1 EIF3J TUBG1 POLR1G APRT PGK1 DHX9 PCM1 NUTF2 NOB1 CAPZB LTA4H BAG3 RNPEP HNRNPF CEP131 EPPK1 TSLIG3B PARK7 LAP3 CLIC4 RACK1 RCC1 PPP1R14B PSMD2 DDX1 CD59 SRP68 PRRC2A SPTAN1 RPL36 ADSL GTPBP1 DNAJA1 RPS12 HDAC1 HSPA8 RPL5 NSF UBE2L5 USP14 TUFM BAG2 PRKAA1 TPI1 RPL24 RANBP9 FEN1 HSPD1 MRTO4 TRIM28 BAIAP2 ARPC1B MRPL3 TTN FAM3C MRPL37 RPS5 DDX3X CSK TUBA1C AP2B1 TPM1 SEPHS1 PRDX4 RSL1D1 BCLAF1 CAST ACLY VIM HNRNPA0 NARS1 PSMD13 TKT OTUD4 WDR1 ANKRD28 GART PPT1 PSMA3 KIF11 RBBP4 RAB18 DIAPH1 GAS2L3 MAT2B HSD17B10 PYCR3 SCRN1 DDX41 TOMM70 PHGDH MANF XRN2 RCC2 SEC13 RPA2 DDX18 MSANTD4 P4HA1 PSMD4 ATP5F1C RAB14 SCYL2 AHCYL1 FADD PPA1 MYH14 SMNDC1 RNH1 HSPA1A ZMPSTE24 ANP32A MIX23 KPNA2 CSE1L NUP88 PPME1 ATP6V1B2 COPS3 RPS4X MAP2K2 MRPS6 PSMA4 ATIC POTEE CKB MYO1C SEC23B DEK RDX ACTA1 PBXIP1 XRCC5 XPO1 ANXA1 POLR1D RUVBL1 TRMT112 RAP1B EIF5B HINT1 PNP RAE1 CDC5L PPP4C EIF5 KIF5B CTSB ANKS3 RPS11 ETFB PKN2 UQCC2 PSMD1 ACTBL2 CDC42 NT5C2 FKBP5 CCT5 STIP1 MYO1G SPINDOC HNRNPH1 SNU13 RPS2 ALDH9A1 COX6B1 EXOSC5 CTNNB1 HADHA PCNA MYO5C PDIA3 PRDX3 TXN RAB11FIP3 EIF5AL1 CSDE1 QPCT PPP5C DTNBP1 EIF3H RPS3A EIF2S1 IARS1 RPL30 PYGB UBE2G2 PFAS PPP6R3 SRRM2 LDHB ANXA11 SERBP1 GDI1 OTULIN RPLP0 PSPH BCAS2 CPVL SRRT TMOD3 PPP1CA CMC1 PPP2CB HNRNPR EIF3E RHOG DRG1 NDUFB9 DDX39B FLII KCNJ13 MYL6 MYH9 CTPS1 PSMC4 UPF1 FLNA PRKDC PRDX6 CHERP UNC45A ECI2 STK24 NDUFV2 TAGLN2 FHL1 YWHAE MCTS1 ACTR1A GRB2 LOC102724023 HSPH1 KIF12 RPL14 TUBA1A

Column: ADVS-12-2416784-s005.xlsx-circGLIS3-FLAG_test-Table_S7_Mass_spectrometry_analysis_of_protein_interactome_of_circGLIS3_protein
Genes (749): ANKFY1 ANP32B MRPL3 MTA2 PSMD13 NDRG1 PCBP1 RHOC HSPBP1 DDX46 FLNB TCP1 MRPS17 PPP3R1 HDDC2 VAT1 ATXN7L3B CSNK2A1 CTBP2 CORO1C SPTAN1 IDH3G ACOT7 HNRNPF RPS5 PEBP1 EIF1 PCBP3 GOT1 SQSTM1 GSTP1 TAGLN2 KPNA4 CKB RUVBL2 PITRM1 MDH2 LIMCH1 SERBP1 NARS1 PAICS POLA2 NIPSNAP1 RPS4X DACH2 MYO1C ATP5PD EXOSC5 MCM3 TCEA2 MYO6 METAP1 PFN1 EIF2S3 PPM1B RBBP7 CHORDC1 MYO1B RPL23 CCT6A CBX5 NUTF2 NSF HNRNPL RNASEH2C SCYL2 RPL18 POLR2C YWHAH GAPDH GAS2L3 OCIAD2 SPIN1 TRIR MYL9 GNB2 GSR SRRM2 POLR1D DLST DHFR EIF3F DDX17 CD59 L3HYPDH RPL4 RPS12 KIF5B RHOG RPL10A NDUFV1 RPL24 DYNC1H1 DARS2 QPRT PAFAH1B2 PGK1 CFL1 MMP21 ESYT1 APRT PRC1 FHL1 MYH9 ATP6V1B2 MTHFD1 PSIP1 UBE2B MYL12B ANXA6 ACLY NDUFS1 HK1 PALS2 DNPEP YWHAQ IMPDH1 OTUB1 FKBP1A KCTD5 SFPQ PRRC2A RPS6 PSPC1 HSPA9 RPL13A PYGB SRSF9 TUBA1A GARS1 CLNS1A PFDN5 PKM THOC2 MCM2 UBE2M CYC1 PLIN3 WDR48 ELOB MRPS7 TM9SF2 PHAX RPL14 APEX1 MSH2 CMC1 MRPL37 ACTBL2 CALR SCRN1 ISYNA1 EIF3I RPS3 TRMT10C ACTA1 EIF3M PSME3 CCT2 BRAT1 PDXK PRPS1 MAP2K2 EIF3CL IQGAP1 GEMIN4 ACTR1A KIF7 HINT1 ALDH18A1 KPNA2 PPP2CB TIMCC MYO5B RBM26 RPS3A GTF2B TPP2 PPP1R14B GART GATD1 RPL12 MYO1D UBE2L5 SOD1 RNF114 VCP MRPL53 ENOPH1 DHX9 PPP1CC MYO5C ECHS1 SUCLA2 NT5C2 RPL5 AKR1B1 PKN2 HSD17B12 CAPN2 TTC1 CPVL SEC23B HNRNPH2 COX6B1 RANBP1 PRDX6 CSE1L DDAH1 H2BC21 ADSS2 TRMT112 PCM1 RAP1B DNAJC17 BAIAP2 MCM5 DCK CAND1 MRTO4 BCLAF1 PAWR TUBA1C TXN UBE2D1 CCT4 MATR3 FTH1 PARP1 HPRT1 TLN1 UQCRH RAE1 MARCKSL1 FEN1 YWHAE EIF3D ABI1 OTULIN MPRIP TARS1 ZRANB2 TTN CCT5 GRWD1 TALDO1 MCTS1 XRN2 ANXA11 VIM UBA1 MCMBP PM20D2 RBBP4 ATP6V1G1 CTNNB1 ALDOB NASP EIF2S1 IDH2 SNRPF MYH14 DSTN KIF2A GPC4 HNRNPD PSMD1 MYL6 HSP90AB1 ACSL4 NIT2 ATP5F1C RPS2 MAPRE1 RPLP1 FAM3C CTPS1 PBXIP1 SMS PRMT1 SMARCA4 SSB HNRNPU LLGL1 ARPC1B HADHB ZMPSTE24 YARS1 CCN1 HNRNPDL COPB1 IMPDH2 AP2A1 SVIL CDC5L LOC102724023 CMBL USP9X COPB2 ILF3 NONO VARS1 MECP2 ARPC2 COMTD1 RANBP9 CNN3 SNRPD2 DTNBP1 HDGF AHNAK OTUD4 RPL32 CDC42 SEC16A FUBP3 ECI2 CCDC57 EIF3E PSMA1 RPL30 CAPZB COMMD9 GSPT1 NUBP1 ANKRD28 ACO2 TXLNA EIF3H CLTC CSK WDR77 TRIM28 DDX41 CTTN COPG1 PRDX3 PEF1 FABP5 NSUN2 PPP6R3 PCBP2 MYH10 LDHB CORO1A TKT RUVBL1 PPIL1 PSMC4 RPA2 LDHA ATOX1 GAR1 MACROH2A1 PIH1D1 ANKHD1 PLBD2 ARPC4 TOMM70 UNC45A P4HA1 NPEPPS DRG1 TNPO1 RSL1D1 CAD MIF RPL7A TRIM21 TOR1AIP1 EIF4H PPA1 UCHL1 ANKS3 RPS17 MARS1 PDIA3 RPS8 KTN1 ADSL RTCA PYCR3 MACROD1 NELFA AKAP12 ALDH7A1 TSLIG3B RPLP0 ETFB ACTR3 BLVRA PRKDC TIMM13 EIF5B PPT1 LARS1 EPRS1 IDH3A PSMD7 KCNJ13 SNRNP200 U2AF1 ACTN4 GANAB RPL27A PEX5 SEC13 JPT2 GDI2 RDX LRCH3 MYO5A NDUFV2 ATP1A1 DNAAF5 CLIC4 RPS13 SEC61A1 ATP6V1A PDCD6IP CAP1 TPI1 PNP KIF12 EEF1A2 POP4 CADM1 TUBB4A PGP DNMT1 TRIP13 PPP2R1A XRCC5 CPNE3 PAXX DDX1 GLUL PRDX1 UBE2G2 FKBP5 SPINDOC HARS1 PRDX4 DDX3X ERP44 ASCC3 WTAP NDUFS6 PFKP HADH HNRNPM RPS23 ATP5F1A EEF2 DHX15 MYO18A CSNK2B SND1 PRDX2 SEPTIN9 TP53 RNPEP IARS1 PCNA RAB14 TIPRL DDX21 RHOT2 PSMC6 PLEC MSH6 ARPC1A EPPK1 TUFM UPF1 ATP1B3 YES1 TUBG1 BAG3 PSMD2 MYBBP1A MSANTD4 PRKCSH GTPBP1 NDUFB9 PAK2 TTC4 ECPAS GRHPR NUP93 PPIAL4A GRB2 RPL17 RPL22 RACK1 CCNH CCT7 MRPS9 MAP4 MYO1G UHRF1 HSD17B10 EZR MRPL54 KPNB1 PPME1 DNM1L TAPT1 ANKRD40 ARF1 EIF1B CHERP PDLIM1 RNH1 KCTD17 PFAS SPAG5 RTRAF CYBB USP14 METAP2 MTCH2 C1QBP SMCHD1 B2M HNRNPA0 ITGAD AHCY HSD17B4 SRSF1 SDHA RAB11FIP3 GDI1 DCTPP1 CKAP5 WDR1 DOCK7 OXCT1 IVNS1ABP RAI14 PSMD4 MPI RPS11 PSMC3 EDC4 DCTD GFPT1 ANXA1 RPL36 TMED4 ABI2 BAZ1B BCAS2 VDAC1 HSPH1 FADD CCT8 BPNT1 ITGB1 HNRNPR HADHA HNRNPUL1 EIF4G3 SEPHS1 PABPC1 QPCT LIMA1 SF3B1 COPS3 HSP90B1 RPS14 EIF5AL1 G6PD RARS1 GLUD1 PRKAA1 PPP1CB SNU13 TPM4 COPS4 SNX9 CAPZA2 SAE1 FSCN1 LMNB1 TPT1 ACIN1 RAB18 SRP68 TRA2A MTPN UQCRC1 GPI SRRT NCDN NTPCR IRF2BP1 DDX18 EEF1G DSP NUP155 RCC1 NOB1 HSPA8 KPNA6 PHGDH PPP1CA NANS ALDH9A1 SNRPD3 CCT3 UQCC2 RPL7 PAK1 PRMT5 DDI2 PPP4C AHCYL1 ALDOA BSG STRAP VDAC2 HSPD1 DEK SF3A2 SF3B5 GSK3B HSPA1A COPA LTA4H DDX39B RRM1 CPOX XPO1 RAC1 ACAA2 CSDE1 BAG2 DIAPH1 GNB1 MRPS6 HDAC1 CENPV PSPH PLS3 RPAP3 TPM1 RPL3 EIF5 PSMA4 FLII HDAC2 NOP58 SRPK1 SAMM50 IPO5 SPTBN2 PPP5C EXOSC1 VPS35 KARS1 LAP3 ABCE1 EMG1 S100A11 BTF3 RCC2 COMT TMOD3 ACTR2 GTF3C4 TRIM25 PMPCA KIF11 EEF1A1 ATIC CLIC1 PARK7 EIF3J SDHB PPP1R9B HNRNPH1 NOSIP PSMA5 HSP90AA1 PSMA3 DIS3 MANF TIGAR CTBP1 FBL ENY2 AP2B1 DYNLT3 SNRPE EIF3G LRPPRC SF3B3 EIF6 STK24 MGMT ACTN1 POLR1G BUB3 DDX5 PSMC2 THOC3 FLNA RPS21 PA2G4 UBXN7 GAPVD1 GPS1 TAB1 GALM ANXA7 SMARCB1 HSPA4L FASN AK2 DNAJA1 MCM6 PSAT1 ANP32A GOLPH3 ATP5PO EIF2B3 PTBP1 DCTN3 SRM CTSB STIP1 MAT2B TPRN PRKAG1 CHD4 ELOC MZT1 UFC1 NUP88 MIX23 ARF5 RPS28 SMNDC1 CAST TES FUBP1 EIF4G1 PGAM1
